Gene lists read by software from the paper's tables and supplementary files (Rummagene). Names were converted to human gene symbols, whatever the organism studied; row order is not kept.

Genes (329): POLQ, NDUFC2, LRRC59, AP1S1, MEOX1, OCLN, SACK1E, LAPTM5, HSD3B7, BAK1, ANO1, PSMA5, MANEAL, NUDT19, RIPK4, MPPED2, CLDN10, DHFR, TMPRSS13, IL1RN, CYBB, MAP3K13, CCNF, RNF144B, GMPS, TSFM, IFIT2, FAT2, AIF1L, CEBPG, NUTF2, XRCC2, OAS3, STK17B, MMP15, ATP13A2, CENPN, ST14, CHURC1-FNTB, PLAGL2, PCDH7, MYCL, S100A1, CDCP1, NUP210, COL23A1, SMPDL3B, MAGI1, CEBPA, RSAD2, MMD, IRF1, DUSP8, GNA15, LY6E, SIX4, MMACHC, PAEP, SBK1, NMT1, RAB3D, TMC5, LYPD6B, DCK, BCAS4, ADGRF1, TMEM33, COXFA4L2, CYCS, NXN, ZNF48, EFNA5, SCNN1A, NETO2, H2AX, CENPL, BCL10, IQGAP3, FGF18, CORO2A, CACNG4, PNP, MALL, MCOLN2, PEDS1, TTC9, MYO5B, BHLHE41, ZNF28, MRPS16, SFN, LAMA5, SPTBN2, ARPC5, TMUB1, CDK16, PIPOX, NLN, MYEF2, TMEM139, FXYD3, HAVCR2, NACC1, ST8SIA4, FAABTP, PIK3R3, KIF24, RPUSD1, PGAM5, FA2H, GGT6, ATF5, DEPDC1, COPZ1, VDR, RAB11FIP4, STC1, BUB1B, EMID1, TMED10, EFNB2, PREX1, CTSW, PODNL1, SLC7A1, N4BP3, SAMD12, ARF3, TMEM92, SLC12A5, ZDHHC9, RHOF, CTSB, TES, RRAGD, PCCB, SERINC2, SKA3, SSH2, BAIAP2L1, ARHGAP26, TNFRSF12A, PRRG4, SLC45A4, ST3GAL6, KCMF1, MS4A6A, CD47, PIGZ, CD24, VTCN1, UQCC3, TUBB4A, TMEM119, L1CAM, SCARA3, RAB6B, GRB7, LYPLA2, FUT1, CXCL10, NCAPG, SOX9, NPC2, RAB10, ELAPOR1, TRPM2, CNFN, BNIPL, BAIAP2, PPP1R16B, DAG1, MKI67, HOXB5, FUT2, RAP1GAP, ARHGAP39, PLEKHB1, THSD4, DTL, ICMT, SGPL1, LAD1, KRT7, NMNAT2, ADD2, CXCL9, ERBB4, TRAF3, RNF24, MPDU1, SEC62, MGAT3, GRHL1, TMEM45B, CXADR, RELB, NUAK2, SLFN13, THY1, TPM3, PYCR3, MYO6, STEAP3, GPT2, CRB2, C2, UNC5B, C1QL4, LY75, NHERF1, NQO1, MYORG, KDELR3, SINHCAF, TCF7, PLEKHF2, CAPN1, LRRN2, E2F3, FBXW9, HOXD1, SYNGR3, CTSS, SDC3, STIL, LYZ, MYO5C, HJURP, DTX3L, PARD6B, MPEG1, TMEM209, PDE6B, LYN, YWHAZ, SLC43A2, ESRP1, IL17RE, PTPRJ, MOCS3, NTN1, CLDN4, TDRKH, SYNGR2, NHSL3, LRRC25, GPR132, S100A14, PGM2L1, CTXN1, COL10A1, CX3CR1, SEMA3F, DDAH1, NOL4L, CYB561, IL2RB, UBALD2, F11R, VANGL1, NOTCH3, LCP1, DDA1, ELOB, ACKR2, PSD4, BCL2L1, ARHGAP11A, AUNIP, EIF2AK1, FGFRL1, B4GALT2, CD164L2, SLC35E1, IFITM10, SYNDIG1, CDR2L, TNFAIP2, MRPL35, TRIB3, LLGL2, HLA-DOA, ZIC1, PAK6, RAB11A, SLC6A12, ORAI2, DBNDD1, LAMC2, THEM6, AMOT, CCL20, FAM124A, TNFRSF4, CTSC, PROM2, CDKN3, IGF2BP3, MST1R, DNPH1, SRD5A3, LIMD2, PLEKHH1, EGLN3, CENPH, NDC1, TP53, IPO9, KRT80, TOP2A, POU2F3, NUDT8, AGRN, PDGFB, CDH6, ITGB8, TPMT, CHRAC1, GDF11, KIF1A, E2F2, NINJ2, PI3, SHROOM3, SORT1, SOX12, SH3RF2, NCS1
Column: Table1.DOC-0-Gene_names
Caption: Click here for additional data file

Paper: PMC8226272
